Paper: PMC8569320
Gene lists read by software from the paper's tables and supplementary files (Rummagene). Names were converted to human gene symbols, whatever the organism studied; row order is not kept.

Column: Table_3.DOCX-0-Symbol
Caption: trifarotene–these genes did not appear in the spontaneously resolving acne lesion signature (Figure 2A, **Supplementary Table 3**)  Summary of statistical results for the 67 genes specifically modulated by trifarotene. L-NI, non-involved skin; L1, papule at baseline; R3, papule after treatment with trifarotene  Click here for additional data file
Genes (65): ADAM12 ADAMDEC1 APELA ARHGAP9 BCAT1 BIRC3 CBLN2 CCDC71L CCNA1 CD37 CD69 CD80 CD84 CLEC4A CTLA4 CXCL13 CYTH4 DMXL2 EVI2B FERMT3 FNDC3B GABRA4 GASK1B GLIPR1 GLIPR2 GLIS3 GPRIN3 HLA-DPA1 HP IL18BP IL2RG INA IRF8 ITGAX KLHL6 LOXL2 LPXN LY86 MMP12 MMP13 MMP19 MSR1 NCEH1 NRP2 P2RY10 P2RY8 PAPSS2 PARVG PTHLH PTPN22 PTPRO PXMP4 RAC2 RHOH SELP SELPLG SH2B3 SIRPB1 SLAMF7 SLC6A14 SNAP25 SPP1 TYROBP VCAN XCL1

Column: Table_5.XLS-Sheet0-Symbol
Caption: 103 (DEFB103A/DEFB103B), transcobalamin-1 (TCN1), and epithelial-related genes including S100A7A, S100A9, SPRR3, SERPINB3, and SERPINB4 (**Supplementary Table 5**)  Summary of statistical results for the 69 genes specifically modulated in spontaneously resolved acne papule. L-NI, non-involved skin; L1, papule at baseline; L3, papule after treatment with vehicle  Click here for additional data file
Genes (63): ABCA13 ADGRE1 AKR1B10 BTC C2CD4B CAPZA3 CARHSP1 CD226 CDH3 CEMIP CHP2 CLXN CMPK2 CXCL10 CYP7B1 DKK2 DSG3 EDN3 FBN2 FOSL1 GPX2 GRIA2 HAS3 HIF3A HS3ST3A1 IGFL1 IRS4 ITGBL1 KLHDC7B KLK13 KLK6 LGR5 MS4A14 OAS2 OASL OGN OMD PI3 POSTN PRSS27 PTAFR RAB31 RRM2 RSAD2 S100A7A S100A9 SAMD9 SERPINB3 SERPINB4 SLC14A1 SLC23A2 SLC26A7 SPIB SPRR3 ST6GAL2 STRA6 TCN1 TMPRSS11D TMPRSS4 TRIM10 TYMP UPP1 WDR72
